Paper: PMC6471059
Source: Rummagene, which extracts columns of genes from supplementary tables. Genes are given as human symbols even where the study used another organism, and not in the table's order.

Column: mmr-19-05-3411.nxml--A_Normal_network
Caption: ceRNA control network and 121 hub nodes in the disease-associated ceRNA network were identified. **Table I**  Top 30 hub nodes in the normal and depression competitive endogenous RNA networksNode nameATMINRBM12BRAB11FIP2FOXJ2LOC374443KLF3ARMC8C2orf69PCDHGB7PCDHGA5PCDHGA12PCDHGB4PCDHGB6PCDHGA10PCDHGA9PCDHGB5PCDHGA8PCDHGB2PCDHGA6PCDHGB3PCDHGA7PCDHGA11PCDHA7PCDHA6PCDHA5PCDHA8TTC32C3orf58PNRC1SATB1B, Depression networkGOLGA7MED8C3orf238-SepMTF2CPOXHMGN3FAM199XCTPSGPR180ADSSTNKS2MSL1ZMYM1C18orf25TXNRD1C14orf28CAND1TNFAIP1COG3IL15CHD7ZNF236RAB14ZBTB41RBM24CLDND1TAOK3ZDHHC9
Genes (57): ADSS2 ARK2N ARMC8 ATMIN C2orf69 CAND1 CHD7 CLDND1 COG3 CPOX CTPS1 DIPK2A DORIP1 FAM199X FOXJ2 GOLGA7 GPR180 HMGN3 IL15 KLF3 MED8 MSL1 MTF2 PCDHA5 PCDHA6 PCDHA7 PCDHA8 PCDHGA10 PCDHGA11 PCDHGA12 PCDHGA5 PCDHGA6 PCDHGA7 PCDHGA8 PCDHGA9 PCDHGB2 PCDHGB3 PCDHGB4 PCDHGB5 PCDHGB6 PCDHGB7 PNRC1 RAB11FIP2 RAB14 RBM12B RBM24 SATB1 TAOK3 TCAIM TNFAIP1 TNKS2 TTC32 TXNRD1 ZBTB41 ZDHHC9 ZMYM1 ZNF236
